Paper: PMC6163469
Gene lists read by software from the paper's tables and supplementary files (Rummagene). Names were converted to human gene symbols, whatever the organism studied; row order is not kept.

Column: viruses-10-00482.nxml--Deduced_K-Type
Caption: was determined by the spot test technique using 61 previously characterized K. pneumoniae strains (**Table 1**)  Host spectrum of vB_Kpn_F48 towards K. pneumoniae clinical isolates. For each combination of sequence type/capsular genotype, the number of tested strains, the deduced capsular type basing on the wzi sequencing method and the result of the lysis test are reported (- = all strains were not lysed; + = all strains were lysed; ND = Not deducible)K17NDK2K24K35K41K15/K17/K50/K51/K52K38K1K3K14/K64K14K19
Genes (8): KRT1 KRT14 KRT17 KRT19 KRT24 KRT3 KRT38 NDP
